Paper: PMC8825407
Gene lists read by software from the paper's tables and supplementary files (Rummagene). Names were converted to human gene symbols, whatever the organism studied; row order is not kept.

Column: 11033_2021_7111_MOESM3_ESM.xlsx-closest_genes-SYMBOL
Caption: Supplementary Information S3: Genomic variants from genome wide association study of low and high feather peckers with the phenotype “feather pecks delivered box-cox transformed” (p-value < 0.05). (XLSX 18757 kb)
Genes (1974): AASS, ABCA12, ABCA13, ABCA7, ABCB1, ABCB8, ABCG2, ABHD12, ABI2, ABI3, ABI3BP, ABL1, ACAP2, ACAP3, ACBD5, ACCSL, ACER1, ACKR1, ACOX2, ACR, ACSBG1, ACSL4, ACSL6, ACTA1, ACTN1, ACTR5, ACTR8, ADAD1, ADAM9, ADAMTS1, ADAMTS15, ADAMTS18, ADAMTS3, ADAMTS4, ADAMTS5, ADAMTS7, ADAMTS8, ADAMTSL2, ADAMTSL5, ADARB2, ADCK1, ADCK2, ADD1, ADD3, ADGRL2, ADGRL3, ADGRL4, ADM, ADRA1A, ADRB3, AEBP1, AFF2, AFF3, AFF4, AGAP3, AGBL1, AGBL4, AGK, AGMAT, AGPAT1, AGPAT2, AGPAT4, AGRN, AHCYL1, AHSG, AJAP1, AK8, AKAP1, AKAP10, AKAP17A, AKR1A1, ALDH3A2, ALDH8A1, ALKBH1, ALS2, ALX3, AMER3, AMIGO3, AMMECR1L, AMPD3, ANAPC10, ANGEL2, ANGPTL4, ANKFN1, ANKRD13B, ANKRD16, ANKRD34C, ANKRD6, ANKS1A, ANKS1B, ANO3, ANO5, ANP32B, ANXA4, AOC1, AP2A2, AP3B2, AP4B1, APAF1, APBA3, APH1A, APOA2, APOBEC4, APPL2, AREG, ARFGEF1, ARHGAP10, ARHGAP12, ARHGAP21, ARHGAP30, ARHGAP32, ARHGAP44, ARHGEF10L, ARHGEF11, ARHGEF16, ARHGEF18, ARHGEF33, ARHGEF4, ARHGEF6, ARHGEF7, ARID1B, ARID3A, ARID3B, ARID4A, ARIH2, ARL16, ARL8B, ARMC1, ARMC7, ARNT, ARPC1A, ARPC1B, ARPP21, ARRDC1, ARSA, ARSG, ARTN, ASB12, ASB5, ASH1L, ASH2L, ASMTL, ASTN2, ASXL2, ATAD2B, ATCAY, ATF3, ATF6, ATG4A, ATG5, ATG9B, ATL2, ATP10A, ATP10B, ATP11A, ATP13A4, ATP13A5, ATP2B1, ATP5F1D, ATP5MC3, ATP5PD, ATP5PO, ATP6V0A4, ATP6V1A, ATP8B2, ATP8B3, ATRN, ATXN1, ATXN2, ATXN7, AURKAIP1, AUTS2, B3GALT2, B3GALT5, B3GAT1, B3GAT2, BACE1, BACH2, BAG4, BAHCC1, BAMBI, BAP1, BARD1, BARHL1, BAZ1A, BAZ1B, BAZ2A, BBOX1, BCAS1, BCAT1, BCDIN3D, BCL2L1, BCL7B, BCL9, BCL9L, BCR, BDH1, BEND3, BEND6, BLTP3A, BMI1, BMPR1A, BMPR1B, BMPR2, BORA, BORCS8, BPHL, BPIFB3, BPNT2, BRAF, BRD2, BRD3, BRSK2, BSN, BSPRY, BST1, BTBD19, BTBD2, BTLA, BUD13, BUD31, BYSL, BZW2, C11orf24, C12orf75, C1QTNF12, C1QTNF5, C1orf226, C1orf53, C21orf140, C4BPA, C6orf132, CABP1, CACNA1B, CACNA1D, CACNA1H, CACNA1S, CACNA2D3, CACNB1, CACNB2, CACNG2, CACTIN, CACYBP, CADM1, CADM3, CADPS, CADPS2, CALN1, CAMK1G, CAMK2B, CAMSAP1, CAMTA1, CAND2, CANT1, CAPN11, CAPN13, CAPN14, CAPN15, CAPS2, CARD9, CARMIL3, CASP10, CASP8, CASP9, CASZ1, CBARP, CBL, CBLN2, CBLN4, CBY2, CCDC102B, CCDC107, CCDC12, CCDC124, CCDC14, CCDC146, CCDC27, CCDC28A, CCDC34, CCDC39, CCDC42, CCL4, CCN5, CCND3, CCNE2, CCNI, CCSAP, CCSER1, CD200, CD34, CD55, CD99L2, CDA, CDC16, CDCA7, CDCP2, CDH13, CDH17, CDH19, CDH5, CDK11A, CDK13, CDK14, CDK15, CDK18, CDK20, CDK5RAP2, CDKL2, CDKL5, CDKN2C, CDON, CDR2L, CDYL2, CELA3B, CELF5, CELSR2, CENPF, CENPO, CEP104, CEP112, CEP131, CEP164, CEP250, CEP85L, CEPT1, CERS4, CERS5, CFAP126, CFAP221, CFAP45, CFAP54, CFAP61, CFAP69, CFAP77, CFLAR, CGRRF1, CHAMP1, CHD5, CHID1, CHKA, CHN2, CHPT1, CHRM2, CHRNA5, CHST11, CHST7, CIAO2A, CIB1, CIITA, CIPC, CIRBP, CLASP1, CLASP2, CLCN5, CLCN7, CLDN11, CLDN12, CLDN17, CLDN25, CLDN8, CLIC6, CLIP1, CLK3, CLMP, CLN3, CLRN2, CLSTN1, CLYBL, CMTM4, CMTM7, CMTM8, CNGA3, CNGB3, CNTN4, CNTNAP2, CNTNAP5, COG2, COIL, COL24A1, COL25A1, COL27A1, COL2A1, COL4A5, COL4A6, COL5A1, COLEC11, COMP, COPRS, COQ4, CPED1, CPNE2, CPNE3, CPO, CPQ, CPS1, CPTP, CRACDL, CRACR2B, CRBN, CREB1, CREB3L2, CREB5, CREBBP, CRHR2, CRIP2, CRLF2, CROCC, CRTC1, CSAD, CSF1, CSMD3, CSNK1D, CSNK1G2, CSNK2A1, CSRNP2, CSRP1, CSTF1, CTBS, CTDSPL2, CTNNA1, CTNNA2, CTNNBIP1, CTSE, CTSS, CTSZ, CTTNBP2NL, CTXN1, CUL1, CUX1, CXXC5, CYFIP1, CYP51A1, CYRIA, CYTH1, DAB1, DAB2IP, DALRD3, DAPK3, DAZL, DBNDD2, DCAF5, DCBLD2, DCP1A, DCPS, DCXR, DDAH1, DDHD2, DDR1, DDRGK1, DDX20, DEK, DENR, DFFA, DFFB, DGKB, DGKE, DGKI, DHX58, DHX8, DIP2B, DIP2C, DIPK1B, DISP3, DKK2, DLC1, DLEC1, DLG2, DLST, DMAP1, DMTN, DNAH11, DNAH9, DNAJB6, DNAJC1, DNAJC11, DNAJC5B, DNASE2B, DNM3, DNMT3B, DOCK2, DOCK3, DOCK9, DOK5, DOK6, DPH6, DPP10, DPY19L4, DPYD, DPYSL2, DPYSL3, DRD2, DSCAML1, DTD2, DTNA, DUS3L, DUSP3, DUSP8, DVL1, DYNC1I1, DYNC1LI2, DYNC2I1, DYNLRB2, DYRK3, EBF2, ECE1, ECM1, ECT2, EDAR, EDC3, EEIG1, EFHD1, EFHD2, EFR3B, EGF, EGFL7, EGFR, EHMT1, EIF1B, EIF2AK3, EIF2B2, EIF2B3, EIF3D, EIF3J, EIF4EBP1, EIF5A2, ELAC2, ELAPOR1, ELAVL1, ELF3, ELN, ENAH, ENOX1, EOMES, EPC1, EPGN, EPHA3, EPHA7, EPHA8, EPHB2, EPRS1, EPS15, EPSTI1, ERC2, ERI3, ERN1, ESRP1, ESYT2, ESYT3, ETF1, ETS1, ETV4, ETV7, EXD3, EXOC2, EXOC4, EZH2, FADS6, FAF1, FAM107A, FAM174C, FAM184A, FAM184B, FAM185A, FAM32A, FAM3C, FAM3D, FAM53A, FAR1, FARP1, FASTK, FAT1, FAXC, FBH1, FBN3, FBRSL1, FBXL13, FBXL2, FBXL20, FBXL4, FBXO21, FBXW11, FCRL4, FDPS, FER1L5, FERD3L, FEZF1, FGD3, FGF1, FGF12, FGF18, FGF22, FGFBP1, FGGY, FHIP1A, FIGLA, FIGNL2, FILIP1L, FKBP1B, FLAD1, FLI1, FLOT1, FLRT3, FLVCR1, FLVCR2, FMNL2, FMR1, FN1, FN3K, FNDC1, FOXG1, FOXN3, FOXQ1, FOXRED1, FOXRED2, FREM2, FRK, FRMD5, FRS2, FRS3, FSHR, FSTL4, FUNDC1, FUT6, FUT9, FXR1, FXYD2, FYN, FZR1, G2E3, GABRA1, GABRA5, GABRB2, GABRG2, GABRG3, GABRR2, GAD2, GADL1, GAL, GALK1, GALNT14, GALNT18, GALNT2, GALNT9, GALNTL6, GAS2L3, GAS7, GATAD2A, GCGR, GDAP1, GDF6, GDF7, GDPGP1, GGA3, GIGYF2, GIMAP5, GLB1L2, GLCE, GLI3, GLIS1, GLRA3, GLRX2, GMDS, GMEB2, GMPR, GNA13, GNAS, GNB1, GNB1L, GNG11, GNG7, GNL3, GOLGA2, GOLGB1, GOLM2, GON4L, GOPC, GORAB, GPAT3, GPATCH2, GPATCH2L, GPC2, GPC3, GPD1L, GPM6A, GPR37L1, GPR39, GPR61, GPR63, GPSM1, GRAMD1B, GRB10, GRIA1, GRIA3, GRID2, GRIK1, GRIK2, GRIK4, GRIN1, GRIN2C, GRM4, GRM7, GRM8, GRTP1, GRXCR1, GSDMA, GSE1, GSTCD, GTF2A1L, GTF2I, GTF2IRD1, GTF3C4, GTF3C6, GTPBP10, HACE1, HAX1, HBS1L, HCFC2, HCLS1, HCN2, HDAC7, HDAC9, HDDC3, HEBP2, HELZ, HEMK1, HERC2, HES1, HEY1, HGFAC, HGS, HHAT, HIBADH, HINFP, HIP1, HIPK2, HM13, HMGA1, HOMER3, HOXB3, HRG, HS1BP3, HSD11B1L, HSF2BP, HSF5, HSPBAP1, HSPG2, HTR1E, HTR3A, HTR4, HVCN1, HYCC1, HYCC2, HYOU1, IDI1, IER5L, IFFO2, IFT27, IGF2, IGF2BP3, IGSF11, IGSF21, IGSF5, IGSF9, IGSF9B, IKBIP, IKBKE, IKZF3, IL10, IL10RB, IL20RA, IL22RA2, IL5RA, IL6, IL6R, ILKAP, IMPG2, ING3, INHBE, INKA2, INO80D, INPP4A, INPP5D, INS-IGF2, INSIG2, INSR, INTS2, INTS3, IP6K1, IP6K3, IPO5, IPO9, IRAG1, ISL2, ISM2, ISYNA1, ITGA11, ITGA2B, ITGB1, ITGB4, ITPR1, ITPR3, ITPRID2, ITSN1, IYD, JADE2, JAKMIP2, JAM3, JAZF1, JCAD, JDP2, JHY, JMJD6, JPH1, JPT1, JTB, KALRN, KANK3, KANSL1L, KANSL2, KAT7, KCNA3, KCNAB2, KCNB2, KCNC1, KCNC4, KCND2, KCND3, KCNE1, KCNE2, KCNG4, KCNH1, KCNH2, KCNIP1, KCNJ12, KCNJ2, KCNK2, KCNMB2, KCNN1, KCNN3, KCNQ2, KCNT2, KCTD20, KCTD8, KDM6A, KERA, KHDC4, KIAA0040, KIAA1549, KIF1B, KIF2B, KIF5B, KIFAP3, KIRREL3, KLF12, KLF15, KLF3, KLF7, KLHDC10, KLHDC8A, KLHL12, KLHL17, KLHL21, KLHL26, KLHL29, KLHL30, KLHL32, KMT2A, KMT5B, KNTC1, KPNB1, KRT8, LAD1, LAMA2, LAMA5, LAMB3, LAMC1, LAMC2, LAP3, LARP4B, LASP1, LCLAT1, LCN15, LCP1, LCT, LDAH, LEF1, LEMD2, LGR4, LGR5, LGR6, LHFPL3, LHFPL5, LHFPL6, LHX3, LHX6, LHX9, LIF, LIM2, LIMA1, LIN28B, LIPC, LMCD1, LMF1, LMO7, LMOD1, LMX1A, LPAR3, LPGAT1, LPIN2, LPO, LRGUK, LRIG2, LRP1B, LRR1, LRRC17, LRRC26, LRRC27, LRRC38, LRRC3C, LRRC46, LRRC4C, LRRC61, LRRC72, LRRC8D, LRRIQ1, LRRN2, LRRTM4, LSP1, LYG2, LZTS1, MACROD2, MAF, MAFG, MAGI3, MAML3, MAN1A1, MAN2A2, MAP1A, MAP2, MAP3K2, MAP3K20, MAP3K4, MAP3K5, MAP3K7, MAP3K8, MAP7, MAP7D2, MAPK10, MAPKAP1, MAPKAPK2, MAPKAPK3, MAPRE1, MAPT, MARCHF1, MARK1, MAS1, MASP1, MASP2, MAST2, MASTL, MAT2B, MATK, MAZ, MB21D2, MBD3, MBL2, MCF2L, MCL1, MCOLN2, MCOLN3, MCRIP1, MDC1, MDFI, MDGA1, MDM4, MECOM, MED13, MED28, MEGF6, MEIOC, MESP2, METTL15, METTL18, METTL27, MEX3A, MEX3D, MFRP, MGAT4A, MGAT4C, MGAT4D, MGAT5, MIB2, MICOS13, MID1, MIDN, MIER2, MIGA2, MINDY2, MITD1, MKNK2, MKX, MLH3, MLLT1, MLXIPL, MLYCD, MMP16, MMP23B, MMS22L, MN1, MND1, MOB2, MORF4L1, MORN5, MOV10, MPND, MPO, MPP3, MPP7, MRPL14, MRPL30, MRPL58, MRPS2, MRPS28, MRPS33, MRPS6, MRPS9, MRRF, MSANTD2, MSC, MSI2, MTA1, MTA2, MTERF2, MTHFD2L, MTHFR, MTMR11, MTMR9, MTPAP, MTX2, MUC6, MVK, MXD4, MXI1, MXRA7, MYBL2, MYBPC1, MYCBPAP, MYCN, MYH10, MYH13, MYL1, MYO16, MYO1E, MYO5B, MYO7B, MYOC, MYOCD, MYOM1, MYSM1, NAA30, NAA50, NAA60, NAV1, NAV2, NCAM1, NCAPD3, NCAPG2, NCEH1, NCF2, NCF4, NCKAP5, NCLN, NCOA1, NCS1, NDC1, NDUFB2, NDUFS1, NDUFS2, NEBL, NECTIN1, NEDD1, NEIL3, NEK10, NEK3, NEK4, NEK7, NEK9, NELL1, NENF, NEO1, NETO1, NEU2, NEURL1B, NEUROD4, NEXMIF, NFASC, NGB, NGEF, NHERF1, NHSL1, NIBAN2, NIFK, NINL, NIPA1, NKX2-2, NME1, NMNAT2, NMRK2, NMT1, NODAL, NOL9, NOM1, NOP58, NOS1AP, NOTCH1, NOVA1, NOX5, NPBWR2, NPL, NQO2, NR1D1, NR2F6, NR3C1, NR3C2, NR6A1, NRARP, NRBP2, NRG2, NRG3, NRTN, NRXN3, NSD3, NSFL1C, NSMAF, NSMF, NSUN5, NT5DC2, NT5DC3, NTM, NTMT2, NTNG2, NTRK3, NTS, NUAK1, NUAK2, NUBPL, NUDT3, NUDT7, NUFIP2, NUP133, NUP210L, NUP85, NUS1, NXPH3, OAF, OBI1, OCA2, OCLN, ODF2L, OGDH, OGFRL1, OLFM1, OLFML2A, OLIG3, OMA1, OPA1, OPCML, ORC2, ORC5, OSBPL10, OSBPL2, OSBPL7, OSBPL9, OTOGL, OTOP2, OTUD3, OTUD7B, OVCH2, OXSM, OXSR1, P4HA1, P4HA2, P4HTM, PABPC1L, PACC1, PACRG, PACS1, PACSIN1, PAFAH1B2, PAGR1, PAK3, PAK5, PANK3, PAPSS1, PARD3B, PARP12, PARPBP, PASD1, PAWR, PAX1, PAX7, PBRM1, PBX1, PC, PCDH1, PCDH15, PCGF5, PCNP, PCYOX1, PDAP1, PDE10A, PDE1A, PDE1B, PDE7A, PDE7B, PDIA4, PDIA5, PDSS1, PEAK3, PECAM1, PEPD, PERM1, PEX14, PEX5L, PFDN1, PFKFB2, PFKM, PFKP, PFN3, PGBD5, PGD, PGF, PHC2, PHKA2, PHLDB1, PHLDB2, PHOSPHO1, PHRF1, PHTF2, PHYHIPL, PI16, PIAS4, PIBF1, PIERCE1, PIK3C2B, PIK3CB, PIK3R3, PIK3R5, PIM1, PIP4K2A, PIP4K2B, PIP5K1C, PITPNA, PITPNC1, PITRM1, PKIG, PKP1, PLA2G12B, PLAGL2, PLCB1, PLCD3, PLCL2, PLEKHA6, PLEKHB2, PLEKHG1, PLEKHG5, PLEKHM2, PLEKHM3, PLEKHN1, PLEKHO1, PLG, PLGLB1, PLIN5, PLXDC2, PLXNA2, PLXNB2, PM20D1, PNLDC1, PNPLA1, PNPLA2, PNPLA7, POC1A, PODXL, POMC, POR, PORCN, POT1, POU2AF1, POU3F2, POU4F1, POU6F2, PPARGC1A, PPEF1, PPFIA4, PPIL1, PPM1D, PPM1E, PPM1J, PPM1K, PPOX, PPP1R12A, PPP1R14C, PPP1R15B, PPP1R16B, PPP1R1C, PPP1R2, PPP1R26, PPP2R5A, PPP2R5D, PPP3CC, PPP4R3A, PPP6R3, PRAG1, PRDM16, PRDM2, PREP, PRKAA2, PRKAR1A, PRKAR2A, PRKCA, PRKCD, PRKCE, PRKCI, PRKN, PRMT9, PROC, PROK1, PROK2, PROM1, PRORP, PROX2, PROZ, PRPF3, PRPF8, PRPSAP1, PRR22, PRR5, PRRC2B, PRRC2C, PRRX1, PRRX2, PRSS23, PRTFDC1, PSD2, PSMD6, PTCH2, PTDSS1, PTER, PTGFR, PTGS1, PTK2B, PTN, PTPN3, PTPN4, PTPN7, PTPRB, PTPRC, PTPRF, PTPRG, PTPRJ, PTPRK, PTPRM, PTPRN2, PTPRQ, PTPRT, PTPRZ1, PTRHD1, PUDP, PURA, PXDNL, PXK, PXN, QRSL1, QSOX2, QTGAL, R3HDM2, R3HDM4, RAB11FIP4, RAB11FIP5, RAB21, RAB22A, RAB3GAP2, RAB3IP, RAB44, RAB4A, RABGAP1L, RABIF, RAD54B, RAI2, RALA, RALGAPB, RALGDS, RAMP3, RANBP3, RAP1A, RAP1GAP2, RAPGEF4, RAPGEF5, RAPGEF6, RAPH1, RASL10B, RASSF7, RASSF9, RBFOX2, RBFOX3, RBM15, RBM18, RBM33, RBMS3, RBMX, RCAN1, RCCD1, RECQL5, RELL2, REN, RERE, REV1, REV3L, RFX4, RGS12, RGS13, RGS3, RGS4, RGS6, RGS9, RHBDL3, RHEX, RHOF, RHOT1, RIMS1, RIMS2, RIMS4, RIN2, RIPK1, RIPOR2, RIT1, RLIM, RMDN1, RMI2, RNF10, RNF111, RNF126, RNF141, RNF144B, RNF150, RNF151, RNF168, RNF214, RNF220, RNF26, RNFT1, RNH1, RO60, ROR1, ROS1, RPE, RPF2, RPL34, RPLP2, RPS25, RPS5, RPS6KA2, RPS6KA3, RPS6KB1, RPS6KC1, RPS7, RPTOR, RRAGD, RRP36, RS1, RSBN1L, RSPO4, RTTN, RUBCNL, RUMY1, RUNX1, RUSC1, RXRA, RXRG, S1PR1, SACK1C, SACK1D, SAFB, SAMD11, SAP130, SAP30BP, SARDH, SBF2, SBK1, SBNO2, SCAMP3, SCAMP4, SCAPER, SCLT1, SCML2, SCN3B, SCNM1, SCNN1D, SCPEP1, SCRIB, SCRN2, SCYL2, SDC2, SDHC, SDK2, SEC16A, SEC61G, SELE, SELP, SEMA4B, SEMA5B, SEMA6B, SEMA6D, SENP5, SENP7, SEPTIN10, SEPTIN11, SEPTIN3, SEPTIN9, SETD7, SETDB1, SETMAR, SETX, SF3A2, SF3B4, SFSWAP, SFT2D1, SFXN5, SGCZ, SGK1, SH2B3, SH2D3C, SH2D4A, SH3BGR, SH3BP2, SH3GL1, SH3GLB1, SH3GLB2, SH3RF3, SHANK3, SHD, SHISA6, SHISAL1, SHROOM3, SIAH3, SIDT1, SIK3, SIL1, SIM1, SIRAL1, SKAP1, SKAP2, SKI, SKIC2, SKIDA1, SLAIN1, SLC10A7, SLC13A1, SLC15A2, SLC16A1, SLC16A10, SLC16A4, SLC16A6, SLC17A6, SLC17A8, SLC20A1, SLC22A13, SLC22A3, SLC24A3, SLC25A10, SLC25A20, SLC25A33, SLC25A43, SLC25A48, SLC25A5, SLC2A12, SLC2A5, SLC35D3, SLC35F5, SLC38A10, SLC39A1, SLC47A2, SLC49A4, SLC4A11, SLC4A7, SLC5A3, SLC5A7, SLC5A9, SLC60A1, SLC6A15, SLC6A9, SLC8A1, SLIRP, SLIT2, SLIT3, SLITRK5, SLTM, SMAD1, SMAD4, SMARCA5, SMG7, SMIM11, SMOX, SMUG1, SMYD1, SMYD2, SNAPC4, SNRPC, SNRPG, SNW1, SNX13, SNX14, SNX19, SNX9, SOCS1, SORL1, SOST, SOWAHC, SOX10, SOX13, SOX5, SOX6, SP3, SP4, SP8, SPAG16, SPAG6, SPAG9, SPAM1, SPATA1, SPATA17, SPATA4, SPCS3, SPDEF, SPEN, SPG11, SPHK1, SPIC, SPICE1, SPOCK1, SPOP, SPPL2B, SPSB1, SPTAN1, SRD5A1, SRGAP1, SRGAP2, SRGAP3, SRM, SRSF1, SRSF2, SRXN1, SSBP3, SSBP4, SSH2, SSNA1, SSX2IP, ST3GAL3, ST6GAL2, ST7L, STAB1, STAB2, STAC, STAG1, STAR, STARD10, STEAP2, STK11, STK38, STON1, STRIP1, STRN3, STS, STT3B, STX11, STX1A, STXBP1, STYXL1, SUCLG1, SUCO, SUGCT, SULT1C3, SUMF1, SUMO1, SUMO2, SUPT16H, SUPT7L, SUSD5, SVIL, SYNCRIP, SYNDIG1, SYNE2, SYNJ1, SYNPR, SYPL2, SYT1, SYT11, SYT16, SYT2, TAAR9, TAF11, TAF15, TAF8, TAFA1, TAFA3, TAGLN, TANC2, TAP1, TAP2, TASOR2, TATDN3, TAX1BP1, TBC1D16, TBC1D32, TBC1D8, TBC1D9, TBCD, TBCEL, TBL1X, TBL2, TBPL1, TBX21, TBXAS1, TCEA2, TCF3, TCHH, TDRKH, TEKT3, TEKT4, TENM2, TEPSIN, TERB1, TESK2, TESMIN, TESPA1, TFCP2L1, TFPI2, TGFBR2, THADA, THAP4, THNSL2, THSD1, THSD4, THSD7B, TIAM1, TIMM17A, TIMM9, TJP3, TLE5, TLL1, TM4SF19, TM9SF2, TMC6, TMCC2, TMEM120A, TMEM121, TMEM127, TMEM131, TMEM131L, TMEM132B, TMEM132C, TMEM132D, TMEM144, TMEM154, TMEM163, TMEM164, TMEM177, TMEM182, TMEM200A, TMEM209, TMEM213, TMEM240, TMEM266, TMEM268, TMEM269, TMEM51, TMEM59, TMEM60, TMEM63C, TMEM81, TMIGD2, TMPO, TMTC2, TNC, TNFRSF8, TNIK, TNN, TNRC6C, TNXB, TOE1, TOLLIP, TOM1L1, TOMM40L, TOR2A, TOX, TP73, TPH2, TPK1, TPM3, TPRN, TPX2, TRAF3IP2, TRAK1, TRAK2, TRHDE, TRIL, TRIM10, TRIM2, TRIM24, TRIM29, TRIM41, TRIM50, TRIM58, TRIM7, TRMT10C, TRPC4, TRPM5, TSC1, TSGA10, TSHZ2, TSHZ3, TSPAN14, TSPAN19, TSPAN4, TSPOAP1, TTC16, TTC29, TTC32, TTC36, TTC39A, TTC6, TTF2, TTLL10, TTLL11, TTLL5, TTLL7, TUBB2A, TUBGCP5, TXN2, TXNDC9, TXNIP, TXNL4B, TYMS, TYW1, UAP1, UBAP2L, UBASH3B, UBE2B, UBE2O, UBE2Q2, UBE2QL1, UBE3A, UBE3C, UBE4B, UBP1, UBQLN4, UBR2, UBXN7, UCHL3, UCHL5, UEVLD, UFC1, UGGT1, UHMK1, ULK4, UNC13A, UNC50, UNC5C, UNC5D, UNC80, UNK, UPF1, UPF3A, UQCC1, UQCC5, URB1, URB2, USF1, USH2A, USHBP1, USO1, USP21, USP28, USP36, USP48, USP49, USP50, USP51, USP8, UST, UTRN, UXS1, VAMP4, VASH2, VAT1L, VCF1, VEGFC, VEZF1, VGLL1, VGLL2, VIRMA, VMP1, VOPP1, VPS29, VPS33B, VPS36, VPS37B, VPS72, VSIG1, VWA1, VWA3B, WBP2NL, WDCP, WDFY3, WDR11, WDR17, WDR27, WDR33, WDR35, WDR45B, WDR53, WDR76, WDR81, WDR90, WFDC1, WFIKKN2, WHRN, WNT11, WNT9B, WRAP73, WTAP, XG, XIAP, XPO7, XRCC5, XXYLT1, XYLT1, YAE1, YLPM1, YPEL5, ZBTB32, ZBTB37, ZBTB40, ZBTB44, ZC2HC1C, ZC3H11A, ZC3H13, ZCCHC8, ZDHHC14, ZDHHC15, ZDHHC22, ZEB1, ZFAND3, ZFHX4, ZFTRAF1, ZFYVE28, ZMYND11, ZNF207, ZNF212, ZNF385D, ZNF395, ZNF414, ZNF438, ZNF618, ZNF652, ZNF687, ZNF710, ZNF746, ZNF804A, ZNF827, ZNHIT6, ZPBP2, ZPLD1, ZSWIM5

Column: 11033_2021_7111_MOESM1_ESM.xlsx-DEGs_HFP-SYMBOL
Caption: Supplementary Information S1: Differentially expressed genes in brains of low feather pecking and high feather pecking hens after light stimulation (abs. log2 fold change >1, adj. p-value < 0.01). (XLSX 73 kb)
Genes (11): AKAP13, CIART, DICER1, FAXC, GABRB2, GDA, KMT2A, MAPK9, PER2, PER3, ZNF618
